Source: Rummagene, which extracts columns of genes from supplementary tables. Genes are given as human symbols even where the study used another organism, and not in the table's order.

Genes (7): FADS3, MET, LIPC, VLDLR, MYO5B, BLOC1S3, LDLRAP1
Column: cir-146-724-s002.xlsx-ST1_3_Dysliseq-Gene

Paper: PMC9439636
